Paper: PMC10912182
Source: Rummagene, which extracts columns of genes from supplementary tables. Genes are given as human symbols even where the study used another organism, and not in the table's order.

Column: Data_Sheet_1.docx-1-Items_ng_L
Genes (5): CXCL1 CXCL2 IL10 IL22 IL6
